Paper: PMC7229282
Gene lists read by software from the paper's tables and supplementary files (Rummagene). Names were converted to human gene symbols, whatever the organism studied; row order is not kept.

Column: main.nxml--Human_Gene
Caption: in the disease state (Kaler, 2011, Lutsenko et al., 2007, Polishchuk and Lutsenko, 2013) (**Table 2**)  Copper-Dependent Enzymes and Phenotypes Associated in Menkes DiseaseVarios GenesSOD1TYRDBHPAMLOXPossibly QSOX1 and 2
Genes (22): ARFGEF1, RAB3IP, STXBP1, EXOC5, SEC22B, PREB, EXOC1, SEC16A, SEC14L2, EXOC4, SEC23A, SEC13, NSF, EXOC6B, SEC11C, RAB8A, EXOC2, SNAP25, BNIP1, EXOC3, COPG1, NAPA

Column: main.nxml--Gene
Genes (5): DBH, LOX, TYR, SOD1, PAM
